Paper: PMC10858582
Source: Rummagene, which extracts columns of genes from supplementary tables. Genes are given as human symbols even where the study used another organism, and not in the table's order.

Column: 12872_2024_Article_3759.nxml-Table_1-Gene
Genes (12): ANGPTL3 ANGPTL4 APOA1 APOA5 APOC1 APOC3 CETP LDLR LIPC LPL PCSK9 SCARB1

Column: 12872_2024_Article_3759.nxml-Table_2-Gene
Genes (8): ANGPTL4 APOA5 CETP LDLR LIPC LPL PCSK9 SCARB1

Column: 12872_2024_Article_3759.nxml-Table_3-Gene; 12872_2024_Article_3759.nxml-Table_4-Gene
Genes (11): ANGPTL3 ANGPTL4 APOA1 APOA5 APOC1 CETP LDLR LIPC LPL PCSK9 SCARB1
